Paper: PMC8028707 (part 5 of 5)
Gene lists read by software from the paper's tables and supplementary files (Rummagene). Names were converted to human gene symbols, whatever the organism studied; row order is not kept.

Column: 12864_2021_7505_MOESM1_ESM.xlsx-Supp_T4_archaic_modern_human-Unnamed_17
Genes (319): ABCE1, ABHD14A, ABHD14B, ABHD3, ACE, ACTG2, ACY1, ADRA2B, ADSL, AHDC1, ALAS1, ALMS1, ANAPC10, ANKRD30A, ANKRD30B, ANKRD55, ARB2A, ARHGAP15, ARID1A, ASTL, B2M, BAP1, BMS1, C19orf44, C2orf69, C2orf78, C3orf18, CACNA1D, CACNA2D2, CALR3, CAPN3, CATSPER2, CBLL1, CCNDBP1, CCNH, CCNO, CCT7, CD164L2, CDAN1, CDC20B, CDC42EP3, CHERP, CISH, CKMT1A, CKMT1B, CLDN10, CNGA3, COA5, COG5, CSGALNACT2, CTDSPL2, CYB561, CYB561D2, DDX4, DGUOK, DHDDS, DHX29, DNAH1, DNAJC3, DOCK3, DRAM1, DUS4L, DUSP11, DUSP7, DZIP1, EGR4, EHBP1, EIF3J, ELL3, EPB42, EPM2AIP1, EPS15L1, ESCO1, ESM1, FAHD2A, FBXO41, FCN3, FRMD5, FXYD4, GALNT11, GALNTL5, GANC, GATA6, GDPD1, GLT8D1, GLYCTK, GNAI2, GNAT1, GNL3, GOLGA4, GOLM2, GPAT2, GPATCH3, GPN2, GPR22, GPR3, GPR39, GPR62, GPX8, GRAP2, GREB1L, GRM2, GYPA, GYPB, GZMA, GZMK, HAUS2, HBP1, HEMK1, HHIP, HMGN2, HNRNPF, HS6ST3, HSF5, HYAL1, HYAL2, HYAL3, IFRD2, IGF1, IL31RA, IL6ST, INPP4A, IQCF1, IQCF2, IQCF3, IQCF5, IQCF6, ITGA9, ITIH1, ITIH3, ITIH4, KCNIP3, KCNJ3, KDF1, KIAA0825, KLF2, KMT2C, LCMT2, LGALSL, LIN28A, LRRC57, LRRFIP2, LSMEM2, MAL, MANF, MAP1A, MAP3K6, MAPDA, MAPKAPK3, MCHR1, MCIDAS, MCTP1, MDH1, MED26, MFAP1, MGAT4A, MIB1, MLH1, MRPS5, MRTFA, MTMR4, MTREX, MUSTN1, NAT8, NECTIN3, NEDD1, NEK4, NISCH, NOTO, NPRL2, NR0B2, NR2F1, NT5DC2, NUDC, NUP37, NWD1, OTUD4, OTX1, PARP3, PARPBP, PATL2, PBRM1, PCBP4, PCNX1, PDE4B, PDIA3, PELI1, PEX13, PHF7, PIGV, PIK3CG, PLA2G4D, PLA2G4E, PLA2G4F, PLPP1, PMCH, POC1A, POTEC, POU5F2, PPIP5K1, PPM1E, PPM1M, PRADC1, PRKAR2B, PRKCD, PROM2, PRR11, PUS10, QTMAN, RAB11FIP5, RAB28, RAD51C, RAD54L2, RASA1, RASGEF1A, RASSF1, RBM15B, REL, RET, RFT1, RGS6, RNF43, ROCK1, RPL29, RPS6KA1, RRP9, SACK1F, SANBR, SEMA3F, SEMA3G, SEPTIN4, SERF2, SFMBT1, SFN, SFXN5, SGSM3, SIN3B, SIPA1L1, SKA2, SLC25A17, SLC26A3, SLC26A4, SLC35E1, SLC38A9, SLC9A1, SLF1, SMAD1, SMG8, SMIM7, SMYD5, SNAP23, SNRPD1, SPATS2L, SPCS1, SPG11, STAB1, STAMBP, STARD9, STIMATE, STIMATE-MUSTN1, STRC, SUPT4H1, SYTL1, TANC2, TENT5B, TEX14, TEX264, TGM5, TGM7, TKT, TLR9, TMEM115, TMEM17, TMEM222, TMEM38A, TMEM62, TMEM87A, TNNC1, TNRC6B, TP53BP1, TPRKB, TRANK1, TRIM37, TRIM43, TRIM69, TRNP1, TSPOAP1, TTBK2, TUBGCP4, TUSC2, TWF2, TYW5, UBR1, UGGT2, UGP2, UNC50, UQCC5, USP34, VPS39, VPS54, WASF2, WASHC3, WDPCP, WDR76, WDR82, WDTC1, XPO1, ZDHHC18, ZEB2, ZMYND10, ZNF106, ZNF2, ZNF248, ZNF25, ZNF33A, ZNF33B, ZNF37A, ZNF514, ZSCAN29

Column: 12864_2021_7505_MOESM1_ESM.xlsx-Supp_T5_Up_DownDEG-Unnamed_1
Genes (847): ABCA1, ABHD14B, ABHD3, ACCSL, ACP5, ACSM5, ACSS1, ADA, ADAM33, ADAMTS1, ADAMTS10, ADAMTS15, ADAMTS4, ADAMTS7, ADCY4, ADD3, ADGRA2, ADGRD1, ADGRL4, ADIRF, ADM, AEBP1, AFAP1L1, AGMO, AGT, AGTRAP, AHNAK, AIF1, AIFM3, ALDH1A1, ALDH1A2, ALDH1A3, ALDH3B1, ALDH4A1, ALX1, ALX3, ANGPT4, ANTKMT, ANTXR2, ANXA2, ANXA3, ANXA4, ANXA8L1, AOX1, APCDD1, APLNR, APOA1, APOD, APOE, APOLD1, AQP4, ARAP1, ARHGAP28, ARHGAP29, ARHGAP4, ARHGEF40, ARSD, ARSG, ARSL, ASAP3, ASIP, ASPA, ATG4C, ATOH8, ATP13A4, ATP1A2, ATP1B2, ATP1B3, ATP2A3, B4GALT1, BACE2, BAG3, BAMBI, BBOX1, BCAM, BCAT2, BCL7C, BGN, BICC1, BMP4, BMP5, BMP6, BMP7, BNC2, BOC, BRI3, C1QTNF1, C1QTNF5, C1QTNF7, C1R, C1S, C1orf53, C2CD4B, C2CD4D, C3, C3AR1, C4A, C7, CA5B, CALCR, CAPN6, CARHSP1, CASKIN2, CASP6, CASQ2, CAVIN2, CAVIN3, CBS, CCDC13, CCDC141, CCDC190, CCL14, CCN1, CCN3, CD109, CD248, CD302, CD38, CD63, CD68, CD81, CD9, CD93, CD99, CDC42EP1, CDC42EP2, CDC42EP4, CDCA7L, CDH1, CDH5, CDKN1B, CDKN1C, CEMIP, CERCAM, CERS2, CFAP300, CFB, CFH, CFI, CHADL, CHCHD10, CHCHD6, CHMP4C, CHST14, CHST9, CIMAP1D, CKB, CLCF1, CLDN11, CLDN19, CLDN5, CLEC3B, CLIC1, CLIC4, CLU, CMTM5, CMTM7, CNKSR3, CNN2, CNP, CNTFR, COL11A1, COL11A2, COL12A1, COL13A1, COL14A1, COL18A1, COL1A1, COL1A2, COL20A1, COL2A1, COL3A1, COL5A2, COL6A1, COL6A2, COL8A1, COL8A2, COLEC12, COX7A1, CPNE2, CPXM1, CPZ, CRABP1, CRABP2, CREB5, CRIP1, CRISPLD1, CROCC, CRTAP, CST6, CTDSP1, CTF1, CTNNAL1, CTSV, CTXN3, CX3CR1, CXCL12, CXCR4, CYBA, CYP1B1, CYP27A1, CYP4V2, CYSRT1, DAB2, DACT2, DAW1, DBI, DBX2, DCHS1, DCN, DDAH2, DDC, DDO, DHCR7, DIPK1B, DIPK1C, DLL1, DLL4, DMGDH, DMP1, DNPH1, DOCK5, DOCK6, DPP4, DRD2, DSE, DSG2, DSP, DUSP1, ECSCR, EFCC1, EFEMP1, EFNA4, EFNB1, EFS, ELN, ELOVL2, EMILIN1, EMP3, ENG, ENOSF1, EPHA3, EPHB4, EPHX1, EPHX2, EPOR, EPPK1, EPSTI1, ERCC4, ERMN, ESAM, ETNPPL, EVA1B, EVC2, EYA1, EYA2, F10, F2RL1, F3, FA2H, FABP5, FAM181B, FAM228B, FAM229A, FBLN1, FBLN2, FBLN5, FCER2, FCGR2B, FCGRT, FGFR1, FGFR2, FGFR3, FGFRL1, FIBIN, FKBP10, FKBP14, FLI1, FLNA, FLT1, FLT3LG, FMOD, FN1, FNDC3B, FOLR2, FOXC2, FOXD2, FOXF1, FOXF2, FOXO1, FREM2, FRMD4B, FRZB, FTL, FUCA1, FUCA2, FZD1, FZD10, FZD2, FZD7, FZD8, GAB1, GAREM2, GATA2, GBP5, GDF1, GFAP, GFRA3, GJA1, GJB1, GJB2, GJB6, GJC2, GLI1, GLI2, GLI3, GLIS2, GLT8D2, GLTP, GMFG, GNA14, GNB3, GNG11, GNPTG, GPR37, GPR37L1, GPRC5A, GPT, GPX7, GPX8, GREM1, GRIN2C, GSN, GSTA2, GSTA3, GSTM3, GSTP1, GSTT1, GSTT2, GULP1, GYPC, H3-3A, HACD4, HAPLN2, HAPLN3, HBB, HDAC1, HEPACAM, HEPH, HEY2, HHATL, HHEX, HHIP, HHIPL1, HIC1, HMG20B, HMOX1, HOMER3, HR, HSD17B6, HSPA1A, HYAL1, ID1, ID3, ID4, IDNK, IER5L, IFI27, IFITM3, IGF2, IGFBP2, IGFBP4, IGFBP7, IL20RA, INAFM1, INHBB, INPPL1, ISLR, ISYNA1, ITGB3, ITGB4, ITGB5, ITGBL1, ITIH2, ITPKB, JAG1, JAM2, JUNB, JUP, KANK2, KCNE4, KCNE5, KCNG2, KCNJ10, KDELR3, KDR, KIAA1755, KIF7, KLF2, KLF4, KLF5, KLHDC8B, KLK10, KRT19, KRT8, LAMA1, LAMA2, LAMB1, LAMB2, LAPTM5, LAT2, LCAT, LGALS9, LGI4, LGR6, LLGL1, LMCD1, LOXL1, LPAR1, LPIN3, LRIG1, LRIG3, LRP10, LRP5, LRRC17, LRRC55, LRRC61, LTC4S, LUM, LZTS2, MAGT1, MAL, MAP3K11, MAP3K8, MAPK13, MARVELD1, MASP1, MCRIP2, MCUB, MDFI, MDFIC, MDFIC2, MEIS1, MESP1, MET, METRN, METRNL, METTL27, MFAP2, MFAP5, MGP, MGST1, MGST2, MICALL1, MICALL2, MID1IP1, MISP3, MKNK2, MLC1, MMP14, MMP2, MMP28, MNS1, MOXD1, MR1, MRC2, MRPL57, MS4A8, MSI1, MSLN, MSMO1, MSX1, MSX2, MT2A, MT3, MUSK, MUSTN1, MX1, MXRA8, MYL12A, MYL9, MYO1C, MYO1E, MYOF, MYRF, MZT2B, NACC2, NAGK, NAIP, NAPRT, NAT1, NDRG2, NEDD4, NES, NFATC1, NFATC4, NFKBIZ, NGFR, NHERF1, NHSL1, NID1, NID2, NKD1, NKX2-2, NKX2-8, NKX6-2, NNAT, NOTCH1, NOTCH2, NOTCH3, NOTUM, NR2F2, NR3C1, NR4A1, NRARP, NT5DC2, NTN3, NWD1, NYNRIN, OAF, OCLN, OGN, OLFML1, OLFML2A, OLFML3, OLIG1, OLIG2, OPALIN, OSR1, OTOR, OTOS, OTX1, OXCT1, P2RY2, P3H3, PALLD, PAMR1, PAPLN, PAQR7, PARD6G, PBXIP1, PCOLCE, PCSK1N, PDE6A, PDE6G, PDGFRB, PDGFRL, PDLIM4, PDPN, PEBP4, PERP, PGF, PGM5, PHGDH, PHLDB2, PHYHD1, PI16, PIPOX, PLA2R1, PLAC9, PLAT, PLAU, PLCD3, PLD2, PLD4, PLEKHG3, PLEKHG6, PLEKHH2, PLEKHH3, PLEKHO2, PLIN3, PLLP, PLPP3, PLXNB1, PLXNB3, PMP22, PNRC2, POSTN, PPDPF, PPL, PPP1R14A, PPP1R15A, PPP1R1B, PPP1R3B, PPP1R3C, PRDX1, PRELP, PRKD2, PRODH, PROS1, PROSER2, PRR5L, PTCH1, PTGR1, PTK7, PTPN6, PYGM, QPRT, QSOX1, RAB34, RAB3D, RAB3IL1, RAB7B, RADIL, RAMP1, RAMP2, RANBP3L, RARG, RARRES1, RARRES2, RASL12, RBM38, RBM43, RECK, REEP6, RELL1, REM1, RFX2, RGR, RHBDL2, RHOC, RHOG, RHOJ, RHOU, RNPEPL1, ROR2, RORC, RPL39, RPRM, RPS27, RPS28, RPS29, RYR1, S100A1, S100A11, S100A16, S100A4, S1PR1, S1PR5, SALL1, SALL3, SAPCD2, SARDH, SBSPON, SCARA3, SCARA5, SCARF2, SCD, SCRG1, SDSL, SEC14L5, SEC61A1, SELENBP1, SELENOM, SELENOO, SEMA3B, SEMA3G, SEMA6A, SERINC2, SERPINB1, SERPING1, SERPINH1, SERTAD3, SFRP4, SFRP5, SGCA, SGK1, SH2B2, SHBG, SIVA1, SIX2, SLAIN1, SLC13A3, SLC13A4, SLC13A5, SLC14A1, SLC16A12, SLC16A3, SLC16A9, SLC1A4, SLC20A2, SLC22A1, SLC22A16, SLC22A6, SLC22A8, SLC25A1, SLC25A24, SLC26A2, SLC27A1, SLC2A12, SLC2A4RG, SLC35D2, SLC35G1, SLC37A2, SLC38A3, SLC38A5, SLC39A8, SLC40A1, SLC41A1, SLC43A1, SLC5A11, SLC5A5, SLC5A6, SLC6A12, SLC6A13, SLC7A11, SLC7A2, SLC9A2, SLCO2A1, SLCO2B1, SMIM1, SMO, SNCAIP, SNRNP70, SNTA1, SNX18, SOX10, SOX17, SOX21, SPACDR, SPATA20, SPC24, SPHK1, SPON2, SPRY1, SQOR, SREBF1, SRGN, SRPX, SS18, SSPN, ST6GALNAC2, STAR, STEAP1, STEAP3, STING1, STK17A, STK3, STK31, STRA6, SVIL, SWAP70, TAGLN2, TBX18, TCF7L1, TCF7L2, TCIM, TF, TFAP2B, TFPI2, TGIF2, TGM2, THBD, THBS2, THSD1, THSD4, TJP2, TLR3, TM4SF1, TMBIM1, TMC7, TMEM119, TMEM125, TMEM144, TMEM220, TMEM256, TMEM278, TMEM37, TMEM51, TMEM61, TMEM97, TNC, TNFRSF10D, TNFSF10, TNFSF13, TNNI1, TNS1, TOB1, TOB2, TOX, TP53I13, TPM2, TPRA1, TRIL, TRIM34, TRIM38, TRIM47, TRIM8, TRMT44, TRPV3, TSC22D4, TSKU, TSPAN1, TSPAN15, TSPAN33, TSPAN4, TST, TTC23, TTR, TTYH1, TUBB6, TULP3, TWIST1, TWIST2, TXNIP, TYRP1, UACA, UBC, UCP2, UGT8, UNC5B, UNC93B1, USHBP1, VAMP5, VCAM1, VCAN, VCL, VGLL2, VIM, VIT, VSTM1, VWA1, VWF, WDR86, WFDC2, WFIKKN2, WNT16, WNT6, WNT7B, WWTR1, YAP1, ZAP70, ZBTB20, ZC3H12A, ZFP36L1, ZHX2, ZIC1, ZIC2, ZIC4, ZIC5, ZNF3, ZNF395, ZNF423, ZNF444, ZNF580, ZNF786, ZNRF3

Column: 12864_2021_7505_MOESM1_ESM.xlsx-Supp_T5_Up_DownDEG-Unnamed_7
Genes (261): ABCA9, ACKR1, ACTN1, ADAMTS8, ADARB2, ADCYAP1, ADPRH, ADPRHL1, AFF1, AK5, AK8, ARHGAP25, ARHGAP26, ARHGAP31, ARHGEF3, ARRDC2, AURKB, BAIAP2, BCL2L1, BDNF, BTBD10, C1D, CAMK1G, CBLN1, CBLN2, CCDC137, CCDC148, CCKBR, CD14, CDH12, CDH13, CDH7, CFAP144, CFAP91, CHGB, CHI3L1, CHST8, CLIP1, CLVS2, CNGB1, CNR1, COL4A1, CORT, CPAMD8, CRHBP, CRISPLD2, CSPG4, DCLK1, DGKG, DIO2, DNAJA1, DNAJB5, DNAJC3, DPF1, DRD5, DUSP6, E2F1, ECEL1, EDN1, EEF2K, EFNA3, EFR3B, EGR2, EGR3, EGR4, ELAVL2, ENPP5, ENTREP1, EPHA4, ERC2, F2R, FABP3, FAM163A, FAM167A, FGR, FHOD1, FKBP5, FLVCR1, FOSL2, FREM1, FSTL5, GABRA3, GABRG2, GAD2, GADD45B, GALNT18, GALNT9, GCNT4, GDA, GFRA2, GNAL, GOLGA7B, GPR22, GPX3, GRAMD1B, GRIN2A, GRP, HCLS1, HCRTR1, HECTD2, HIF1A, HOMER1, HPCAL1, HS6ST3, HSPH1, IGSF10, IGSF3, IGSF9B, IL12RB1, INHBA, INKA2, ISM1, ITPKA, JAZF1, KALRN, KBTBD12, KCNB1, KIAA0319, KIT, KLHL25, KLHL29, KRT80, LARGE1, LDB3, LDHA, LIFR, LINGO1, LIPG, LONRF3, LRATD1, LRFN2, LRRTM4, LTN1, LY75, MAGI1, MAP3K6, MAPK6, MAS1, MC4R, MCHR1, MCTP1, MGAT5, MLLT11, MT1E, MYCL, NEB, NEDD9, NELL2, NEUROD2, NEUROD6, NFE2L3, NOCT, NOD2, NOL10, NPPC, NPTX2, NPY, NR4A3, NRN1, NSG2, NUDT21, NXPE3, OOSP2, OPRK1, OTOF, OTOP1, P2RX5, PAK3, PANX1, PAQR8, PARM1, PCDHA4, PCSK1, PCSK2, PDE4D, PDGFC, PDK4, PDP1, PEG10, PER2, PGM2L1, PITX3, PLEKHG5, PLPPR4, PNMA8A, PNOC, PPP1R14C, PRICKLE2, PRSS12, PSD3, PSEN1, PTGS2, PTHLH, PTPRN, PVR, RAB3B, RAB3C, RASAL1, RASSF5, RCAN1, RELN, RGS1, RGS14, RGS4, RGS8, RIMBP2, ROBO2, RUBCNL, SACS, SCG2, SCN3A, SCN3B, SDC4, SDHC, SDK2, SEL1L3, SEZ6, SH3RF2, SLA, SLC17A7, SLC24A2, SLC29A3, SLC2A13, SLC30A5, SLC7A8, SLIT2, SLITRK1, SMPD3, SNCA, SSTR2, STMN1, SV2C, SYNJ2, SYNPR, SYT17, SYT4, SYT6, TACC1, TAFA1, TAFA2, TAMALIN, TBX19, THEM5, TINAGL1, TMOD4, TUBA1B, TUBB2A, TUBB3, UHRF1, USP53, VGF, VIP, WSCD2, XBP1, YWHAZ, ZBTB16, ZDHHC22, ZNF189, ZNF300, ZNF436, ZSCAN31
